Paper: PMC3289970
Gene lists read by software from the paper's tables and supplementary files (Rummagene). Names were converted to human gene symbols, whatever the organism studied; row order is not kept.

Column: v1.xml-Table_1-Site_of_TReg_cellmigration
Genes (11): CCR10 CCR2 CCR4 CCR5 CCR6 CCR7 CCR8 CCR9 CXCR3 CXCR5 CXCR6
